Paper: PMC3698699
Gene lists read by software from the paper's tables and supplementary files (Rummagene). Names were converted to human gene symbols, whatever the organism studied; row order is not kept.

Column: ana0073-0546.nxml--Tubulin_Isotype
Caption: to be deleterious and was highly conserved in multispecies (Table 3) and multitubulin alignment (**Table 4**)  Conservation of the Protein Sequences in the Different Tubulin IsotypesTUBB4aTUBBTUBB1TUBB2aTUBB2bTUBB3TUBB4bTUBB6TUBB8
Genes (5): TUBB, TUBB1, TUBB3, TUBB6, TUBB8
